Gene lists read by software from the paper's tables and supplementary files (Rummagene). Names were converted to human gene symbols, whatever the organism studied; row order is not kept.

Genes (8): CCL5 IL10 IL13 IL17A IL18 IL2 IL5 IL6
Column: 12989_2016_159_MOESM1_ESM.docx-0-Cytokine

Paper: PMC4997661
